Gene lists read by software from the paper's tables and supplementary files (Rummagene). Names were converted to human gene symbols, whatever the organism studied; row order is not kept.

Genes (7): F5 F9 F3 F2 ATP5PF F7 F8
Column: 40359_2023_Article_1341.nxml--Unnamed_0
Caption: Table **7**  Comparisons between non-clinical (sample of study 1 n = 512 + study 2 n = 764) and psychotic (n = 126) samples on components of the nine PDI-40 factorsPDIF1F2F3F4F5F6F7F8F9

Paper: PMC10537839
